Paper: PMC9528698 (part 37 of 51)
Source: Rummagene, which extracts columns of genes from supplementary tables. Genes are given as human symbols even where the study used another organism, and not in the table's order.

Column: NIHMS1835045-supplement-Supp_table_11_7.xlsx-control_LMNA-Gene
Genes (1433): A2M, A4GALT, ABCA10, ABCA6, ABCA7, ABCB9, ABCG1, ABR, ACACA, ACADVL, ACBD6, ACMSD, ACO2, ACOX1, ACOX2, ACTB, ACTG1, ADAM10, ADAM11, ADAM12, ADAMTS15, ADAMTS17, ADAMTS7, ADAMTSL3, ADAMTSL4, ADAR, ADGRE5, ADGRL1, ADH1B, ADIRF, ADRB1, AFMID, AGO1, AGT, AHDC1, AJM1, AK2, AK9, AKAP13, AKR1A1, ALDH5A1, ALG12, ALG3, ANAPC15, ANGPTL1, ANGPTL4, ANKFN1, ANKFY1, ANKRD27, ANXA13, AP1B1, AP1M1, AP2A1, AP2B1, APBB1, APOBEC2, APOD, APOE, AQP4, AQP7, ARF5, ARFGAP3, ARHGAP22, ARHGAP27, ARHGAP35, ARHGEF1, ARHGEF2, ARHGEF3, ARHGEF33, ARID3A, ARID4B, ARL16, ARL3, ARMH1, ARNT, ARPP19, ARRB2, ART1, ARV1, ASAP3, ASB10, ASB14, ASB16, ASPSCR1, ATAD3A, ATAD5, ATF4, ATF6B, ATG4D, ATP13A2, ATP1B1, ATP2B4, ATP2C2, ATP5IF1, ATP5MC1, ATP5ME, ATP5MK, ATP6V1C2, ATXN10, AUNIP, AVEN, AXL, B2M, B3GALT2, B3GAT2, B4GALNT3, BAHCC1, BAIAP2L2, BANK1, BBS4, BCAM, BCAS2, BCL11A, BCL6, BCO2, BCR, BEST3, BHLHE40, BID, BLVRB, BMP7, BMX, BRINP3, BRIP1, BSDC1, BSG, BTBD2, BTF3L4, C11orf96, C14orf180, C15orf61, C17orf78, C19orf12, C19orf25, C1R, C1S, C1orf174, C1orf35, C1orf56, C2orf68, C3, C3orf49, C5orf15, C8orf34, CA1, CACNA1A, CACNA1D, CACNB2, CALCOCO2, CALN1, CAMK4, CAMTA1, CAP1, CARM1, CASC3, CASP9, CATSPERD, CATSPERE, CBR3, CBX1, CBX7, CC2D1A, CC2D1B, CC2D2B, CCBE1, CCDC12, CCDC134, CCDC159, CCDC179, CCDC28B, CCDC30, CCDC32, CCDC47, CCDC60, CCDC8, CCDC85A, CCDC97, CCDC9B, CCL2, CCND3, CCNYL1, CD276, CD46, CD58, CD9, CDC27, CDC37, CDC42, CDCA2, CDH18, CDH26, CDIN1, CDK11A, CDK11B, CDK18, CDK5RAP3, CDNF, CEACAM19, CEBPG, CELF4, CELSR1, CEMIP, CEP112, CEP170, CEP85, CEP85L, CERK, CERS2, CERS4, CES2, CFAP100, CFAP47, CFAP92, CFD, CGNL1, CHAC2, CHADL, CHCHD10, CHDH, CHL1, CHRM5, CHRNA7, CHSY1, CIAO2A, CKM, CLASRP, CLIC1, CLIP2, CLMP, CLNK, CLPTM1, CMPK1, CNBD2, CNN2, CNPPD1, CNTD1, CNTN2, CNTNAP2, CNTNAP3, COA6, COASY, COG1, COG2, COL13A1, COL15A1, COL1A1, COL6A2, COLGALT1, COMTD1, COPS3, COQ10A, COQ7, COQ8A, COQ8B, CORIN, CORO6, COX17, COX20, COX5A, COX6A2, COX7A1, COXFA4L2, CPNE7, CPS1, CREB3L1, CRIP2, CRKL, CRLF1, CRLF3, CROCC, CSF1, CSMD1, CTNNBIP1, CTNS, CUEDC1, CWC25, CXCL12, CYB5D2, CYB5R3, CYGB, CYP4B1, DAND5, DARS2, DBNL, DCAF7, DCDC1, DCN, DCTPP1, DCXR, DDOST, DDX39A, DEGS1, DENND10, DENND1B, DENND4A, DEPP1, DESI1, DET1, DFFB, DGCR2, DGKA, DHDDS, DHPS, DHRS7B, DHRS7C, DIPK1A, DISC1, DMAC2, DMKN, DMPK, DNAH11, DNAH14, DNAH17, DNAH2, DNAH3, DNAH9, DNAJA3, DNAJC16, DNAJC17, DNAJC19, DNAJC5G, DNASE1L1, DNER, DOCK6, DOCK7, DOP1B, DPM3, DPP6, DRAM2, DRAP1, DRG1, DUOX1, DUS3L, DUSP22, DYRK3, E4F1, EBF2, ECSIT, EDARADD, EDC3, EDNRB, EEF2K, EFEMP1, EFHC2, EFHD1, EFR3B, EFTUD2, EGFLAM, EGLN1, EHD4, EID2B, EIF2B3, EIF3J, EIF3L, EIF4ENIF1, EIF5A, ELAC2, ELAVL1, ELF3, ELFN1, ELOA, ELP5, ELP6, EMC4, EMC6, EMC7, EML1, EML2, EMP2, EMP3, ENDOV, ENGASE, ENKUR, ENO1, ENO3, ENO4, ENTPD3, EP300, EPB41, EPHA6, EPHB1, EPHX1, EPN2, EPN3, EPOR, ERBB2, ERCC1, ESRRG, ETNPPL, ETS1, EVA1A, EVI5L, EWSR1, EXOC7, EXOSC10, EXPH5, EYA3, FAAH, FABP4, FAM107A, FAM117A, FAM151A, FAM174B, FAM219B, FAM222B, FAM43A, FAM76A, FAM81A, FANCC, FANCF, FARSA, FBLIM1, FBLN2, FBLN5, FBXL12, FBXL13, FBXL22, FBXO22, FBXO28, FBXO44, FBXO6, FBXW8, FGF12, FGF7, FHL2, FKBP7, FLOT2, FLYWCH2, FMN2, FMO2, FN1, FN3K, FOXJ3, FOXK2, FRMD4A, FSD2, FUCA2, FYCO1, G0S2, GABPB1, GALE, GALNTL6, GAMT, GAS2, GCAT, GCOM1, GDPD1, GFPT2, GGA1, GGT5, GIPR, GLCE, GLOD4, GMEB1, GMNC, GNA14, GNB1, GNG7, GNL3, GOLGA6L7, GPANK1, GPD1, GPHRA, GPI, GPR137B, GPR157, GPRC5C, GPS2, GPX3, GRAMD1A, GRAMD4, GRIK1, GRIK2, GRIN3A, GRIP2, GRK5, GRM7, GRM8, GRXCR2, GSS, GSTT2B, GTF2A2, GTPBP1, GTPBP3, GUCY2C, H1-0, H1-2, H2BC21, H2BC5, H3-3A, H3-3B, HACD3, HACL2, HAGHL, HAUS8, HAX1, HCFC1R1, HDAC1, HDAC11, HDAC5, HDDC3, HDHD5, HEATR1, HEATR5B, HEXIM1, HEY2, HGS, HIGD1B, HIVEP3, HLA-F, HMCN2, HMG20A, HMG20B, HMGXB4, HMOX2, HNRNPF, HNRNPR, HOOK1, HOOK2, HPN, HPS4, HRH2, HSCB, HSD11B1, HSD17B1, HSF4, HSPA12A, HSPB7, HTR4, HTRA3, ICMT, ID3, IDH1, IDH2, IDH3A, IDO1, IFFO1, IFITM2, IFITM3, IFNLR1, IFRD2, IFT25, IGFBP4, IGFBP6, IGSF3, IGSF8, IL17RB, IL17RD, IL20RA, IL6R, ILF3, IMP4, INPP5B, INPP5J, IQCH, IQGAP2, IREB2, ISG15, ISG20L2, ITFG2, ITGA3, ITGAD, ITGAE, ITGAL, ITPRID1, IZUMO4, JUNB, JUP, KANK3, KANSL1, KAZN, KCNIP1, KCNJ2, KEAP1, KHDRBS1, KIF22, KLF6, KLHL12, KLHL22, KLHL30, KLKB1, KLRG1, KNG1, KPNA2, KPNA6, KPNB1, KRTAP10-4, KSR2, KYAT1, LAMTOR5, LARGE1, LARP6, LBH, LDAF1, LDHA, LDHD, LGI1, LIN9, LINC02210-CRHR1, LITAF, LIX1L, LMAN1L, LMF2, LMNA, LMO1, LNPK, LONP1, LOXL1, LOXL2, LPAR3, LPAR5, LPCAT4, LRIF1, LRP1, LRP4, LRRC14B, LRRC2, LRRC39, LRRC42, LRRC49, LRRC53, LRRC75A, LRRN1, LRRTM3, LRRTM4, LRSAM1, LRTM1, LSAMP, LSM12, LSM14A, LTAP1, LTBP2, LYG1, LZIC, LZTFL1, LZTR1, MACO1, MAN1C1, MAN2A2, MAN2B1, MAP2K1, MAP2K6, MAP2K7, MAP3K10, MAP3K14, MAPK1, MAPKAPK2, MAPKAPK3, MAPKBP1, MAPRE3, MARCHF1, MARCHF11, MARVELD2, MAST2, MAZ, MBOAT1, MCTP2, MED1, MED11, MED25, MED31, MEF2A, MEI4, MEIOB, MEIS1, MEIS2, MEP1B, MESD, METTL16, METTL25B, MFN2, MFSD11, MGP, MGST1, MIB2, MICAL3, MICOS13, MID1IP1, MIEF2, MINK1, MKRN3, MLKL, MLX, MLXIPL, MMACHC, MMD, MMP23B, MOB3A, MOG, MORF4L1, MPDU1, MPP2, MPP3, MPPED2, MRI1, MRPL14, MRPL27, MRPL28, MRPL34, MRPL43, MRPS11, MRPS21, MRPS6, MRTFA, MS4A13, MTA1, MTFMT, MTHFD2, MTOR, MTSS2, MTX1, MUL1, MUTYH, MVB12A, MYADM, MYDGF, MYH10, MYH13, MYH14, MYL6, MYO19, MYO1E, MYO9B, MYOCD, MYPOP, MZF1, NAGLU, NALF1, NAPA, NAT9, NAV1, NAXE, NBPF1, NBPF19, NCF2, NCOR1, NDC80, NDEL1, NDUFA6, NDUFAF1, NDUFAF8, NDUFS2, NDUFS7, NECAP2, NECTIN1, NEIL1, NEURL1, NF1, NFE2L3, NFIA, NFIX, NFXL1, NHSL3, NINJ2, NIPA1, NIPAL1, NIPSNAP3B, NIT1, NKX2-5, NME3, NMNAT1, NMRAL1, NMT1, NOC2L, NOMO2, NOSIP, NPEPPS, NPTXR, NR1H3, NRG3, NRIP2, NRSN2, NRXN1, NT5C, NT5C3B, NTM, NTMT2, NTRK3, NUDT12, NUDT19, NUDT4, NUDT4B, NUP133, NUP85, NUP88, NVL, NXN, OARD1, OCEL1, OMG, OPA3, OPCML, OPTN, ORC6, OSBP2, P3H1, P3H4, P4HB, PACC1, PACSIN2, PAIP2B, PAK4, PAPPA2, PAQR9, PARP1, PARP16, PATJ, PBX1, PCGF2, PCOLCE, PDCD5, PDE4A, PDE4B, PDE6C, PDGFRB, PDIA5, PDIK1L, PDPN, PEA15, PECR, PEMT, PES1, PEX10, PEX11B, PEX26, PEX5L, PFKFB2, PFKM, PFN1, PGD, PGLS, PGM1, PGPEP1, PHACTR3, PHF1, PHF5A, PHKG1, PHLDB3, PIAS3, PICK1, PIGB, PIGL, PIH1D1, PIM3, PISD, PITPNC1, PITPNM2, PKM, PKNOX2, PLA2G2A, PLAC9, PLCD3, PLCH1, PLEKHA6, PLEKHA7, PLEKHG5, PLEKHH3, PLEKHJ1, PLEKHM2, PLIN3, PLIN5, PLN, PLP2, PLPP3, PLXNC1, PML, PMP22, PNKP, PNRC2, POFUT4, POLDIP3, POLR2F, POLRMT, POMGNT1, POMT1, PPA1, PPARGC1B, PPCDC, PPIL1, PPIL2, PPL, PPP1R12B, PPP1R13L, PPP1R16A, PPP1R17, PPP1R1A, PPP1R1C, PPP1R3C, PPP2R5A, PPP6R2, PRDM16, PRELID2, PRKACA, PRKCZ, PROB1, PRPF31, PRPF8, PRPSAP1, PRR11, PRR12, PRUNE1, PSMA4, PTCH2, PTGES2, PTGIS, PTMA, PTOV1, PTP4A2, PTPA, PTPRO, PTPRS, PTPRU, PTRH2, PVR, PYGM, PYGO1, PZP, QPRT, QTRT1, RAB11A, RAB11FIP4, RAB26, RAB29, RABAC1, RABEP1, RABIF, RAD23A, RAI1, RALGPS2, RANBP1, RANGAP1, RANGRF, RAP1GAP2, RAPGEFL1, RAPH1, RASGRP1, RASGRP2, RASL12, RASSF3, RASSF5, RBBP4, RBFOX1, RBFOX2, RBM47, RBM4B, RBM8A, RBPMS2, RBX1, RCC1, RCCD1, RCSD1, RD3L, RDH13, RERG, REXO4, RFK, RFX1, RFX2, RGMA, RGS5, RHBDD3, RHBDF2, RHCE, RHOA, RHOT1, RHOT2, RILP, RLF, RMDN3, RNASE10, RNF111, RNF122, RNF125, RNF126, RNF157, RNF207, RNF212B, RNF215, RNF220, RNF43, RNFT1, RNPEP, ROBO1, ROBO2, ROPN1B, RORC, RP1, RPL13A, RPL22, RPL3L, RPLP1, RPLP2, RPS15A, RPS18, RPS27L, RPS28, RPS8, RRAD, RRP7A, RSAD1, RSPO2, RSU1, RTCB, RTKN, RTN2, RTN4RL1, RUVBL1, RUVBL2, RYR1, RYR2, RYR3, S100A10, S100A11, S100A4, S100A6, S100PBP, S1PR3, SAMD1, SAMM50, SAT2, SBK1, SCAMP2, SCAMP3, SCAPER, SCARF1, SCART1, SCIMP, SCN1A, SCP2, SCPEP1, SCRN2, SCUBE3, SDHB, SDHC, SDK1, SEC11A, SEC14L2, SEC14L5, SEC16B, SEC61B, SELENBP1, SELENOK, SELENOM, SELENOO, SELENOS, SEMA3A, SEMA4B, SEMA4G, SEMA6A, SEPTIN1, SEPTIN6, SERHL2, SERPINB1, SERPINB8, SERPINF1, SERPING1, SEZ6L, SF3A2, SFI1, SFTPD, SGF29, SGIP1, SGSM1, SH3BGRL3, SH3KBP1, SH3RF2, SHISA4, SHMT1, SHTN1, SIAH1, SIGIRR, SIN3A, SIPA1L2, SIPA1L3, SIRT2, SIRT4, SIRT6, SLC12A1, SLC12A6, SLC16A5, SLC1A2, SLC24A3, SLC25A17, SLC25A19, SLC25A39, SLC25A42, SLC26A8, SLC27A5, SLC29A1, SLC2A4, SLC30A10, SLC30A4, SLC33A2, SLC35B1, SLC35E2B, SLC35F1, SLC35F2, SLC36A2, SLC38A4, SLC41A1, SLC50A1, SLC51A, SLC6A16, SLFNL1, SMC1B, SMCO1, SMDT1, SMG6, SMG9, SMIM5, SMTNL2, SMYD1, SMYD3, SMYD4, SNAI3, SNAP23, SNRPA, SNRPA1, SNRPD3, SNRPG, SNTG1, SNTG2, SNU13, SNUPN, SNX1, SOAT1, SORCS1, SPACA6, SPAG7, SPARC, SPATA20, SPATA21, SPATA24, SPDYE1, SPDYE5, SPG11, SPG7, SPHK2, SPHKAP, SPSB3, SPTBN2, SPTBN4, SPTBN5, SREBF1, SREBF2, SRP9, SRSF10, SRSF2, SRSF4, SSBP3, SSH2, SSU72, SSUH2, ST6GALNAC2, ST8SIA1, STARD3, STAT3, STEAP1B, STEAP3, STEAP4, STING1, STX10, STX12, STX8, SUGP1, SUMO2, SUPT4H1, SUPT5H, SWSAP1, SYF2, SYMPK, SYN3, SYNC, SYNGR1, SYNGR2, SYNM, SYPL2, SYT2, TAB1, TAC4, TAF15, TAF6L, TAGLN2, TANGO2, TAS1R1, TAX1BP3, TBC1D22A, TBX20, TCEA3, TCEAL9, TCERG1L, TCF20, TCF3, TEAD2, TECR, TEFM, TENT5C, TESC, TESK2, TET1, TEX14, TEX2, TF, TFIP11, TGFA, TGFB1, THAP7, THRAP3, THSD4, TIGD7, TIMM44, TIMP1, TIMP2, TINAGL1, TINCR, TIRAP, TKT, TKTL1, TLE2, TLL2, TLN2, TM2D1, TM2D3, TM4SF1, TMA7, TMC7, TMEM132B, TMEM143, TMEM147, TMEM150A, TMEM163, TMEM179B, TMEM184B, TMEM219, TMEM220, TMEM222, TMEM259, TMEM38A, TMEM51, TMEM53, TMEM63A, TMEM63B, TMEM65, TMEM69, TMEM94, TNPO2, TNRC6B, TOB2, TOGARAM2, TOM1, TOM1L1, TOMM20, TOMM40, TPGS2, TPM2, TPTEP2-CSNK1E, TRABD, TRAM2, TRAPPC1, TRAPPC3, TRHDE, TRIM65, TRIP10, TRIP4, TRIQK, TRIR, TRIT1, TRMT2A, TRMU, TRNAU1AP, TRPC4, TRPM1, TRPM7, TRPV1, TSEN54, TSLP, TSPEAR, TSPOAP1, TTC19, TTLL1, TTLL12, TTYH2, TUBG2, TUBGCP4, TUFM, TXLNA, U2AF2, UBE2G1, UBE2L3, UBE2O, UBL5, UCHL5, UFC1, UFD1, ULK3, UNC13A, UNC5B, UNC5C, UQCR11, UQCRFS1, UROD, USE1, USHBP1, USP3, USP39, USP48, UTP11, UTP18, VAMP4, VASP, VIM, VMA12, VPS13D, VPS35, WBP2, WBP2NL, WDR45B, WDR62, WDR73, WDR83, WDR88, WDTC1, WHAMM, WIPF2, WNK1, WNT3, WTIP, WWOX, XBP1, XPNPEP3, XRCC6, XYLT2, YARS1, YIPF2, YTHDF2, ZBED4, ZBTB17, ZBTB40, ZBTB8A, ZC3H7B, ZCCHC17, ZDHHC8, ZFP14, ZFP3, ZFP30, ZFP36L2, ZFP57, ZFP82, ZFYVE19, ZFYVE9, ZMPSTE24, ZMYM4, ZNF121, ZNF124, ZNF143, ZNF146, ZNF154, ZNF213, ZNF224, ZNF227, ZNF230, ZNF232, ZNF233, ZNF234, ZNF235, ZNF254, ZNF260, ZNF28, ZNF281, ZNF30, ZNF302, ZNF324, ZNF329, ZNF331, ZNF333, ZNF383, ZNF414, ZNF420, ZNF426, ZNF428, ZNF430, ZNF440, ZNF446, ZNF45, ZNF461, ZNF490, ZNF529, ZNF540, ZNF543, ZNF552, ZNF554, ZNF555, ZNF559-ZNF177, ZNF562, ZNF563, ZNF565, ZNF566, ZNF567, ZNF569, ZNF573, ZNF592, ZNF611, ZNF614, ZNF652, ZNF669, ZNF682, ZNF688, ZNF69, ZNF691, ZNF699, ZNF710, ZNF714, ZNF749, ZNF761, ZNF766, ZNF77, ZNF770, ZNF780A, ZNF784, ZNF787, ZNF790, ZNF791, ZNF808, ZNF823, ZNF836, ZNF845, ZNF850, ZNF875, ZNF91, ZNRF3, ZPBP, ZSCAN2, ZSWIM7

Column: NIHMS1835045-supplement-Supp_table_11_7.xlsx-control_PKP2-Gene
Genes (259): A4GALT, AARS1, ABCA10, ABCG1, ABR, ACACA, ACTG1, ACTR1B, ADAM11, ADAM12, ADAMTS1, ADAMTS7, ADCY9, ADGRE5, ADK, ADRB1, AHDC1, ANKRD27, AP1B1, ARFGAP3, ARHGAP23, ARHGEF2, ARL4A, ASAP3, ASB10, ATF4, ATG4D, ATP2B4, B4GALNT3, BAHD1, BMP7, C19orf25, CADPS2, CAMK1D, CAP2, CAPN1, CCDC12, CCDC69, CCDC85A, CCDC9B, CCL2, CCNL2, CDC37, CDC42, CDK11B, CDK5RAP3, CDNF, CERS4, CKAP4, CLASRP, CLPTM1, CNN2, COL13A1, COL1A1, COMTD1, CORIN, CORO6, CPNE5, CREB3L1, CROCC, CWC25, CXorf38, CYB5R3, DAPK3, DISC1, DMPK, DNAH3, DRG1, EHD4, EIF2AK4, EIF3J, ENO4, EPB41, EXOC7, FAM43A, FAM78A, FBLIM1, FBN2, FGF7, FLOT1, FN3K, FOXK2, FPGS, FYCO1, G0S2, GEM, GGT7, GIPR, GLCE, GLRA1, GNB1, GNG7, GPANK1, GPI, GRAMD4, GRIP2, GRK5, GRM8, GYS1, HACD3, HAGH, HGS, HIVEP3, HMOX2, HNRNPUL1, HOOK2, HRH2, HSPA12A, IDH2, IFRD2, IL17RD, INPP5B, ISOC1, ITGA3, KIFC3, KPNB1, LAMA5, LARGE1, LHFPL6, LITAF, LIX1L, LNPK, LOXL1, LPAR5, LPCAT4, LRP1, MAN1C1, MAP2K7, MAP3K14, MAPKAPK2, MAPKAPK3, MAST2, MBOAT1, MCTP2, MEF2A, MEIS2, MPPED2, MTA1, MUS81, MYADM, MYH14, MYH6, MYL6, MYL9, MYO1E, MYO9B, MYOCD, NAPA, NAV1, NCSTN, NEIL1, NFIX, NKX2-5, NMRK2, NMT1, NOMO1, NOMO2, NR3C1, NRP1, NXN, OARD1, OPA3, PDE4A, PDE4B, PFKM, PGM1, PHLDB1, PITPNM2, PLPP7, PLXNB1, PNKP, PPARGC1B, PPP1R12B, PPP1R13L, PPP1R1C, PPP1R2, PPP1R3D, PPP6R2, PRDM16, PRKACA, PRKAR2A, PRMT2, PRPF31, PRPF8, PRPSAP1, PRUNE1, PTOV1, PTPA, PYGO1, RABGGTA, RABIF, RAD23A, RAI1, RARA, RASSF3, RBFOX2, RBPMS2, RCAN3, RCCD1, RDH13, RNF122, RNF207, RSU1, S1PR3, SAMM50, SCPEP1, SDK1, SELENOS, SF3A2, SIGIRR, SIRT2, SLC12A7, SLC27A6, SLC41A1, SMYD1, SPHKAP, SREBF1, SRSF10, STARD9, STK40, STRN, SUMF2, SYNM, SYT2, TBX20, TCEA3, TEAD2, TESC, TEX2, TIMP1, TLN2, TMEM120B, TMEM38A, TMEM51, TMEM63B, TOB2, TPM2, TRA2B, TRABD, TRIP10, TRMU, TRPC4, TTLL1, UBE2G1, UBE2O, UNC45B, VASP, WDR83, WDTC1, XBP1, XRCC6, ZC3H7B, ZNF146, ZNF329, ZNF414, ZNF552, ZNF565, ZNF592, ZNF76

Column: NIHMS1835045-supplement-Supp_table_11_7.xlsx-control_PVneg-Gene
Genes (208): ACACA, ACAP3, ACBD3, ACTG1, ADAM11, ADAM12, ADAMTS15, ADAMTS7, ADAMTSL3, ALS2CL, AP1B1, AP3D1, AQP4, ARID3A, ATF6B, BSDC1, C12orf76, CADPS2, CAPN1, CCDC12, CCNL2, CEACAM19, CELF5, CERS4, CLASRP, CNN2, COL11A1, CORO6, CREB3L1, CWC25, DAPK3, DMAC2, DNAJC5G, EDIL3, EIF2B4, ELF3, EMC9, EML1, ENO4, EPS15L1, ERBB2, EVI5L, EXOC7, EYA3, F5, FAM219B, FANCC, FBXO44, FPGS, GALNTL6, GIPR, GNB1, GNG7, GNL3, GPC5, GPI, GRAMD1A, GRAMD4, GRIN3A, GRXCR2, HEY2, HGS, HIVEP3, HMGXB4, HMOX2, HOOK1, HSPB7, IDH2, IFNLR1, IL1RAPL2, INPP5B, INPP5J, ITFG2, JMJD6, JUP, KLHL22, KPNB1, KRTAP10-4, KYAT1, LIX1L, LLGL2, LMNA, LPCAT4, LSAMP, LZTR1, MAN1C1, MAN2A2, MAN2B1, MAP2K1, MAP2K7, MAP3K14, MARK4, MAST2, MAU2, MCTP2, MED25, MEI4, MFN2, MOB3A, MPDU1, MPP3, MREG, MTA1, MTCH1, MTHFR, MTOR, MYDGF, MYH14, MYH6, MYL6, MYO1E, NEURL1, NFE2L3, NFIX, NIPAL1, NPEPPS, NXN, OTUD7A, PATJ, PDE4A, PECR, PER1, PEX14, PGM1, PHACTR3, PIDD1, PIGL, PNKP, PPP1R12B, PPP1R13L, PRDM16, PRKACA, PRPF8, PRUNE1, PTGER3, PTPRU, PVR, PZP, RFC3, RHBDD3, RHOT2, RNF40, RSU1, SAT2, SBK1, SCAP, SCP2, SCPEP1, SDHB, SDK1, SELENOS, SEMA3B, SEMA4B, SIPA1L3, SLC29A1, SLC36A2, SLC41A1, SLTM, SMTNL2, SNRNP70, SRSF10, SSUH2, STX5, SYNGR1, SYT2, TBC1D22A, TBX20, TCF24, TEAD2, TECR, TESC, TEX2, TGFB1, TIMM44, TINAGL1, TMEM220, TMEM38A, TNFAIP8, TNNT2, TOB2, TOGARAM2, TOM1, TPM2, TRABD, TRIP10, TRMU, TSPAN2, TSPEAR, TTC38, TTYH2, TUBG2, UBE2G1, UBE2L3, UBE2O, ULK3, USP2, USP32, WDR45B, XAB2, ZC3H7B, ZNF146, ZNF254, ZNF552, ZNF565, ZNF584, ZNF611, ZNF689, ZNF76

Column: NIHMS1835045-supplement-Supp_table_11_7.xlsx-control_RBM20-Gene
Genes (118): ABR, ADAM11, ADAM12, ADAMTS15, ANKRD18A, ANKRD27, AQP4, ATP2B4, C19orf25, CAMK4, CCDC12, CEACAM19, CHTOP, CNN2, COASY, COMTD1, COQ7, CORIN, CUEDC1, DAB1, DTNBP1, DUS3L, EIF4ENIF1, ERBB2, ETS1, EXOSC10, EYA3, FAAH, FRMD4A, FSD2, FUZ, G0S2, GALNTL6, GMEB1, GNAI3, GNB1, GPBP1L1, GPC5, GPI, GRXCR2, HRH2, IDH2, INPP5B, ITGA3, KCNMB3, KIAA0319L, LOC102724023, MAP2K1, MAP3K14, MARCHF11, MAST2, MCTP2, MED15, MRTFA, MTUS2, MYDGF, MYO15B, MYO1D, MYO1E, NBPF12, NFE2L3, NR1H3, NUDT19, NVL, NXN, P4HB, PAWR, PDE4A, PDE4B, PFKFB3, PGPEP1, PHACTR3, PHACTR4, PITPNM2, PKNOX2, PLPP7, PNKP, POLM, PRR12, PTPA, RALYL, RCAN3, RFC3, RNF207, RSAD1, RSU1, SCPEP1, SEL1L3, SHTN1, SIPA1L3, SLC35F1, SLIT2, SPDYE1, SPG11, SSH2, SYNGR1, TAC4, TADA3, TBX20, TEX2, TLN2, TMEM220, TMEM38A, TRPM7, TSPEAR, UBE2G1, WIPF2, ZC3H7B, ZFP82, ZMAT4, ZMYM4, ZNF430, ZNF565, ZNF75A, ZNF76, ZNF823, ZNF850, ZNRF3

Column: NIHMS1835045-supplement-Supp_table_11_7.xlsx-control_TTN-Gene
Genes (437): A4GALT, ABCA6, ABCG1, ABR, ABRA, ACACA, ACADVL, ACBD3, ACSS2, ACTB, ACTG1, ADAM11, ADAM12, ADAMTS1, ADAMTS7, ADAR, ADCY9, ADGRE5, ADRB1, AKR1A1, ALS2CL, APEX1, APOBEC2, APOD, ARF6, ARFGAP3, ARHGEF3, ARNT, ASAP3, ASB10, ASB14, ASB6, ASIC3, ATF6B, ATP2B4, AVEN, B3GALT2, B4GALNT3, BCL11A, BCL6, BHLHE40, BSG, C19orf25, C1R, C3, C6orf132, CACNB2, CAP2, CAPN1, CASC3, CAVIN1, CCDC12, CCDC69, CCDC9B, CCL2, CCNL2, CD276, CDC42, CDIN1, CDK5RAP3, CEACAM19, CEP112, CERS4, CFAP100, CFD, CHDH, CITED2, CLASRP, CLIC4, CLNK, CLPTM1, CNN1, CNN2, CNPPD1, CNTNAP3, COASY, COL15A1, COL1A1, COL6A2, COL6A3, COMTD1, COQ8A, CORO6, COX17, COX20, CPS1, CRIP2, CSF1, CWC25, CYB561A3, DAPK3, DAZAP2, DCP1A, DGKA, DHRS7B, DISC1, DNAH11, DNAH3, DNAJA3, DNAJB1, DNAJC16, DUS3L, DUSP22, DUSP3, DXO, EDF1, EEF2K, EHD4, EIF2B3, EIF2B4, EIF3J, ELF3, EML1, EMP2, ENO1, ENO3, ENO4, EPB41, EPHA6, EPM2AIP1, ERBB2, ETNPPL, ETS2, EVA1A, EXOC7, EXPH5, FAM107B, FAM171A1, FAM219B, FAM222B, FAM43A, FBLIM1, FBN2, FBXO44, FBXW5, FBXW8, FEM1B, FGF7, FN1, FN3K, FOS, FOXK2, FSD2, G0S2, GALNTL6, GBX1, GEM, GIMAP8, GIPR, GLCE, GLRA1, GMEB1, GNB1, GNG7, GPI, GPX3, GRAMD4, GRK5, GRXCR2, H2BC21, H2BC5, HCFC1R1, HDAC1, HEY2, HIVEP3, HMOX2, HOOK2, HRH2, HSDL1, HSPA12A, HSPA1B, HSPB1, HSPB7, IDH2, IFITM3, IFRD2, IGFBP4, IGSF8, IL17RD, INO80, IP6K1, IRX3, ISOC1, ITGA3, JUNB, JUP, KANK2, KANK3, KCNH5, KLHDC8B, KPNA6, KPNB1, LAMA5, LAMTOR2, LARP6, LDHA, LHFPL6, LITAF, LIX1L, LLGL2, LMNA, LOXL2, LPCAT4, LRRC49, LSAMP, LZTFL1, LZTR1, MAGIX, MAN1C1, MAN2A2, MAP2K1, MAP3K14, MAPKAPK2, MAPKAPK3, MARCHF11, MAST2, MAZ, MCTP2, MED11, MED25, MEIS1, MEIS2, METTL16, MGST1, MIB2, MID1IP1, MRPL28, MRPS21, MTA1, MTCH1, MYDGF, MYH10, MYH6, MYL6, MYO1E, MYO9B, NAPA, NAT9, NDUFAF1, NDUFAF8, NDUFV1, NEIL1, NFE2L3, NFU1, NIPA1, NIPSNAP3B, NKX2-5, NMRK2, NMT1, NPIPB13, NPLOC4, NR4A1, NR4A3, NTMT1, NUDT19, NUDT4, NXN, OTUD7A, P4HB, PATJ, PBX1, PEX11B, PFKFB3, PFKM, PFN1, PGM1, PIDD1, PITPNM2, PKM, PLA2G2A, PLP2, PMP22, PNKP, POLD2, POLD4, PPARGC1B, PPM1G, PPP1R12B, PPP1R13L, PPP1R16A, PPP1R1C, PPP1R3C, PPP2R5A, PPP6R2, PRDM16, PRKACA, PRKAR2A, PRPF8, PRR11, PRUNE1, PTGES2, PTMA, PTMS, PTP4A3, PTPA, PVR, PYGO1, QRFPR, RAB11A, RABGGTA, RAD23A, RASSF3, RBFOX1, RBFOX2, RBM4B, RBPMS2, RFX2, RGMA, RHOA, RHOB, RHOT1, RHOT2, RNF114, RNF122, RNF220, RPL3L, RPS8, RSU1, RTL8A, RTL8C, RUVBL1, S100A10, S100A4, SAT2, SCART1, SCN1A, SCPEP1, SEC14L5, SELENBP1, SELENOK, SELENOM, SELENOS, SERHL2, SGIP1, SGSM1, SHARPIN, SIK2, SIPA1L3, SIRT2, SLC12A6, SLC12A7, SLC1A4, SLC27A4, SLC29A1, SLC2A4, SLC35F1, SLC36A2, SLC41A1, SLC4A3, SLFNL1, SMG6, SNRNP70, SNRPA1, SNRPD2, SNU13, SPAG16, SPAG7, SPDYE2, SPDYE5, SPG7, SPHKAP, SPSB3, SPTBN5, SRSF10, SSH2, ST6GAL1, STARD3, STARD9, STAT3, STX10, SUMF2, SYNGR1, SYNM, SYT2, TAC4, TAF6L, TBX20, TCF20, TEAD2, TEAD4, TECR, TESC, TEX2, TF, THOC6, TIMM44, TIMP1, TLL2, TLN2, TMA7, TMEM120B, TMEM147, TMEM220, TMEM38A, TMEM51, TMEM63B, TMEM65, TNFRSF19, TOB2, TOGARAM2, TPM2, TRABD, TRIM47, TRNAU1AP, TRPM7, TUBG2, TUBGCP4, UBE2G1, UBE2O, ULK3, UNK, UQCR11, USP32, USP39, VPS35, WIPF2, XBP1, XRCC6, YBX1, ZC3H7B, ZFTRAF1, ZNF155, ZNF221, ZNF248, ZNF254, ZNF260, ZNF331, ZNF398, ZNF529, ZNF552, ZNF563, ZNF565, ZNF611, ZNF76, ZNF836, ZNF891, ZNRF3

Column: NIHMS1835045-supplement-Supp_table_11_15.xlsx-control_LMNA-Gene
Genes (624): A2M, AASDH, ABCG1, ABLIM2, ABRAXAS1, ACMSD, ACOT2, ACTB, ACYP1, ADAMTS15, ADAMTS2, ADAMTS7, ADGRA3, ADGRE5, ADH1B, ADIRF, ADRB1, AFAP1, AFG2A, AGBL3, AK9, AKAP19, AKAP9, AKR1C1, ALPK2, AMPD1, AMZ1, ANAPC15, ANK2, ANKRD17, ANXA13, APEX1, APOBEC2, APOD, APOE, AQP4, AQP7, ARAF, ARF5, ARHGAP22, ARHGAP6, ARHGEF33, ARHGEF40, ARK2C, ARRDC1, ART1, ART3, ASAP3, ASB10, ATP2C2, ATP5ME, ATP6V1C2, B3GALT2, B3GAT2, B4GALNT3, BANK1, BCAP31, BCL11A, BCORL1, BET1, BEX4, BHLHE40, BMP7, BMX, BRIP1, BRIX1, BZW2, C11orf96, C14orf119, C14orf180, C17orf78, C1R, C1S, C2orf68, C3, C7, C9orf72, CA1, CADPS2, CAPN1, CASP6, CBR3, CBR4, CCBE1, CCDC127, CCDC179, CCDC85A, CCDC9B, CCL2, CCND3, CD9, CDCA2, CDCA7L, CDON, CDS1, CELF4, CELF5, CEP85L, CERS2, CES2, CFAP418, CFAP92, CFAP97, CFD, CHDH, CHL1, CIITA, CISD2, CKM, CLCN3, CLGN, CLMP, CLNK, CLOCK, CNGB3, CNPPD1, CNTNAP2, CNTNAP3, COCH, COL15A1, COL6A1, COL6A2, COMTD1, COPS4, COQ10A, CORIN, COX17, COXFA4L2, CPAMD8, CPE, CPHXL, CPNE3, CPNE9, CPS1, CRAT, CREB3L1, CRIP2, CRLF1, CRLS1, CRMP1, CXADR, CYBA, CYC1, DBNL, DCDC1, DCN, DCUN1D4, DHRS7C, DISC1, DLG3, DNAH11, DNAH3, DNAJC19, DNASE1L1, DNM1, DOP1B, DPF3, DPP6, DRAM1, DUSP22, E2F5, EBAG9, EBF2, EDA, EFEMP1, EFHC2, EFHD1, EGF, EGFLAM, EHD1, EIF4E, ELF2, ELOC, EML1, EMP2, EPDR1, EPHB1, EPHX1, ERMP1, ETS1, EVA1A, EXPH5, FABP4, FADS2, FAM107A, FAM219B, FAM3A, FAM43A, FBXL13, FBXL5, FBXW7, FBXW8, FER1L6, FGFR1, FHIP1A, FHL2, FHL3, FLRT1, FMO2, FN1, FRAS1, FRG1, FRYL, FUCA2, G0S2, G3BP2, GABRA3, GALNTL6, GAS2, GATA4, GATD1, GBX1, GDPD1, GGT5, GLA, GMEB1, GMNC, GNA14, GNAL, GNE, GOLGA6L7, GP1BA, GPD1, GPD2, GPR146, GPR17, GPR34, GPR68, GPRIN3, GPT, GRIK1, GRK5, GRM8, GRSF1, GRXCR2, GSS, GSTK1, GUCY2C, GUSB, GZF1, H2AZ1, HADH, HAND2, HCFC1R1, HELQ, HEY2, HGSNAT, HHIP, HIGD1B, HINT2, HMCES, HMGN3, HMOX2, HPF1, HRH2, HSD11B1, HTR4, ID3, IDH1, IDH2, IER5L, IFITM2, IFITM3, IFRD2, IGFBP5, IGFBP6, IGFBP7, IGSF3, IL13RA1, IL17RB, IL17RD, IL1RAPL2, IL20RA, IMP4, IMPA2, INTS12, IQGAP2, IRF2, ISOC1, ITGA3, ITGAD, ITPRID1, KCNE1, KIFC3, KLHL5, KLHL8, KLKB1, KLRG1, KNG1, KRTAP10-4, KYAT1, LACTB2, LAPTM4B, LARP1B, LARP7, LBH, LCORL, LDAF1, LDHA, LETM1, LIMCH1, LMNA, LPAR5, LPCAT4, LRBA, LRP1, LRP4, LRRC14B, LRRN1, LRRN3, LRRTM4, LRTM1, LSAMP, LUZP2, LYPLA1, LYSMD3, LZTFL1, MANBA, MAP2K6, MAP3K8, MAPKAPK3, MARCHF11, MBOAT1, MCF2L, MCTP2, MEF2C, MEI4, MEP1B, METAP1, MFHAS1, MFSD8, MGP, MGST1, MID1IP1, MKRN3, MLF2, MLXIPL, MMS22L, MOB1B, MOG, MRPL1, MRPL14, MRPS18C, MRPS6, MS4A13, MTA1, MTHFD2, MTSS1, MUS81, MYH6, MYL6, N4BP2, NAA15, NDC80, NDRG2, NDUFA1, NDUFB1, NDUFB6, NDUFB9, NDUFC1, NECTIN1, NEURL1, NFE2L3, NFKB1, NFXL1, NIPAL1, NIPSNAP3B, NKAP, NKX2-5, NOCT, NOMO2, NONO, NPTX2, NR1H3, NR2F2, NR3C2, NSMAF, NTM, NUDT12, NUDT4, NUP54, NUTM2G, NXN, OARD1, OPCML, OTUB1, PAIP2B, PAOX, PARM1, PARP2, PCOLCE, PDE5A, PDE6B, PDGFRB, PDLIM5, PECR, PFKM, PGK1, PGM2, PHACTR3, PHKG1, PHTF2, PIGH, PITPNM2, PKIA, PKNOX2, PLA2G12A, PLA2G2A, PLAC9, PLN, PLP2, PLTP, PLXNC1, POLM, POLR2B, POLR3G, PPA2, PPARGC1B, PPM1G, PPM1H, PPP1R13L, PPP1R16A, PPP1R17, PPP1R1A, PPP1R1C, PPP1R3E, PPP2R5C, PPP3CA, PRDX4, PRELID2, PRELP, PRMT9, PROB1, PRR11, PRSS48, PSIP1, PTDSS1, PTGES2, PTMA, PTP4A3, PYGM, PYURF, PZP, QDPR, RAB26, RAB9A, RALA, RALYL, RAP1GDS1, RAPH1, RARRES1, RASGRP2, RASSF3, RBIS, RCAN1, RD3L, RERG, RETSAT, RFC1, RGMA, RHOF, RIGI, RNASE1, RNF122, RNF212B, RNF4, RNF41, RPL12, RPLP0, RPS6KA3, RRAD, RSU1, RTL8C, RUNX1T1, RUVBL1, RXFP1, S100A10, S100A4, S1PR3, SBK1, SCN1A, SCUBE3, SDK1, SDR39U1, SEC24B, SEC61B, SEL1L3, SELENBP1, SELENOM, SELENOS, SEPTIN6, SERHL2, SERPINF1, SERPING1, SERTAD3, SGCB, SH2D4A, SH3BP2, SH3D19, SH3KBP1, SH3RF2, SH3TC1, SHANK2, SHARPIN, SIGIRR, SLA2, SLC12A7, SLC1A2, SLC24A3, SLC25A4, SLC25A6, SLC29A1, SLC30A9, SLC33A2, SLC38A4, SLC4A4, SLC6A16, SLC8B1, SLCO5A1, SMC1A, SMC1B, SMCO1, SMIM14, SMTNL2, SMYD1, SNAI3, SNRPD1, SNTG2, SNX6, SPARC, SPARCL1, SPATA24, SPATC1, SPDYE1, SPDYE16, SPDYE5, SPHKAP, SSUH2, STAG3, STC1, STEAP1B, STEAP2, STEAP4, STIM2, STRIP2, STXBP6, SUMF2, SYNGR1, SYT9, TAGLN, TAS1R1, TBX20, TCEA3, TCEAL9, TCF24, TECR, TECRL, TESC, TF, TIMP1, TINAGL1, TIRAP, TKT, TKTL1, TLL2, TM4SF1, TMA16, TMBIM6, TMED4, TMEFF2, TMEM129, TMEM150A, TMEM179B, TMEM63B, TMEM65, TMEM67, TMLHE, TNFAIP2, TOGARAM2, TOPORS, TPGS2, TPM2, TRABD, TRIQK, TRMT10A, TRMT2B, TRMT9B, TRPC4, TSHR, TSPEAR, UBA6, UBAC1, UBAP2, UBE2K, UGT2B4, UPF3B, USP39, VIPR2, VIT, VPS35, VSIR, WDR62, WNT5B, WWOX, WWP1, YWHAZ, ZAN, ZC2HC1C, ZC3H14, ZCCHC2, ZCCHC4, ZFAND1, ZFAND2B, ZFP57, ZFYVE28, ZNF141, ZNF16, ZNF165, ZNF250, ZNF398, ZNF521, ZNF595, ZNF7, ZPBP

Column: NIHMS1835045-supplement-Supp_table_11_15.xlsx-control_PKP2-Gene
Genes (253): ABCG1, ACSS2, ADAM23, ADGRA3, ADRB1, ADRB2, AFF1, AKAP9, ALPK2, ANK2, ANKRD6, AQP4, AR, ARAF, ARHGAP22, ASAP3, ASB10, ATP2B4, ATRX, B4GALNT3, BCL3, BMP7, BRIX1, BZW2, C1S, CADPS2, CAMK1D, CASP6, CCL2, CDC37, CDK6, CEP85L, CHRDL2, CIAO1, CLCN3, CLIC6, CNPPD1, CNTNAP3, COL15A1, COL3A1, COL4A2, COL6A2, CORIN, CORO6, CREB3L1, CRIP2, CXADR, CXorf38, DBNL, DCUN1D4, DENND4C, DIPK1A, DISC1, DOP1B, EDA, EFHC2, EGF, EIF4E, ELF2, EMILIN2, EML1, ETS1, ETV6, FAM171A1, FAM43A, FAM50A, FBN2, FBXW7, FGF14, FHIP1A, FN1, FNBP4, FOS, FRAS1, G0S2, G3BP2, GAREM1, GATA4, GEM, GLCCI1, GLRA1, GPC4, GPC5, GPC6, GPT2, GRIK1, GRIP1, GRSF1, GSS, GSTK1, GUCY1A1, GZF1, HADH, HAND2, HEY2, HGSNAT, HMGN3, HOOK2, HPF1, HRH2, IDH2, IFRD2, IGFBP7, IL17RD, INTS12, IRF2, ISOC1, ITGA3, KCNMA1, KIFC3, KLHL8, LAMA5, LARP1B, LCORL, LDHA, LIMS2, LITAF, LMNA, LNPK, LPCAT4, LRP1, LRP4, LRRC10, LRRN1, LYPLA1, LZTFL1, MALT1, MAN1C1, MANBA, MANEA, MAP3K8, MAPKAPK3, MARCHF11, MBOAT1, MEF2C, MEIS1, MET, METAP1, MID1IP1, MPG, MTA1, MTSS1, MUS81, MYADM, MYH6, MYL6, MYL9, MYO1E, NARS1, NFE2L3, NFKB1, NKX2-5, NOCT, NR3C2, NR4A3, OPTN, PACSIN3, PDE1C, PDE4A, PDE4B, PDLIM5, PFKM, PGK1, PHF1, PITPNM2, PKIA, PLA2G2A, PLK2, PLP2, POLR2B, PPARGC1B, PPFIBP1, PPM1H, PPP1R13L, PPP1R16A, PPP1R17, PPP1R1C, PPP2R5C, PPP3CA, PRSS48, PTDSS1, PTMA, PTPA, RAB9B, RAP1GDS1, RASSF3, RGS12, RHOBTB2, RNF122, RNF4, RPS6KA3, RRAD, RSBN1L, RSU1, SBK1, SCUBE3, SEC14L5, SEC24D, SEC61B, SEL1L3, SELENOS, SERPINB1, SERPINE1, SGCB, SH3D19, SH3KBP1, SHARPIN, SLC12A7, SLC1A2, SLC27A6, SLC38A7, SLC4A4, SLC51A, SLC52A2, SLCO5A1, SLIT3, SMARCAD1, SMYD1, SNX6, SORBS2, SPDYE2, SPHKAP, STEAP1B, STK17A, STRIP2, STX10, SUMF2, SYNM, SYP, TBL1X, TBX20, TCF24, TEAD2, TECRL, TESC, TIMP1, TMEM63B, TMEM65, TMLHE, TOPORS, TPM2, TRIM2, TRIQK, TRPC4, UBE2D3, UPF3B, USP39, YWHAZ, ZFP36L1, ZNF335, ZNF398, ZNF521, ZNRF1

Column: NIHMS1835045-supplement-Supp_table_11_15.xlsx-control_PVneg-Gene
Genes (138): ABLIM2, ADAM11, ADAMTS1, ADAMTS15, AFG2A, AK9, AKAP9, ANKFN1, AQP7, ARMCX3, ARMCX4, ATP5ME, BMP7, C9orf72, CADPS2, CASP6, CBR4, CCDC179, CCL2, CD109, CDC37, CDH26, CES2, CHL1, CLGN, CLOCK, COL6A1, COL6A2, CORIN, CPNE3, CREB3L1, CUL4A, CXADR, CXorf38, DIAPH2, DNAH3, DNAJC5G, EDA, EDIL3, EFHC2, EGF, EIF4E, ELF2, EPHB1, FBXO33, FNBP4, G3BP2, GALNTL6, GPC5, GPT, GRIK1, GRIP1, GRSF1, GRXCR2, HEY2, HMOX2, HOOK1, HPF1, IDH2, IGFBP7, IL17RB, IL1RAPL1, IL1RAPL2, IRF2, ISOC1, KLKB1, KRTAP10-4, LACTB2, LARP1B, LPCAT4, LRCH4, LRP1, LRRTM4, LSAMP, LYG1, MALT1, MARCHF11, MEI4, MEP1B, METAP1, MID1IP1, MTA1, MYH6, MYL6, NAA11, NFE2L3, NFXL1, NKX2-5, NR4A1, OR3A2, PARM1, PFKM, PHACTR3, PIBF1, PKNOX2, PLAA, PNN, POLM, POLR2B, PPP1R17, PQBP1, PYGM, RAB2A, RAB9A, RAB9B, RAP1GDS1, RBMX, RFC1, RHOT2, RIC1, RNF157, SBK1, SDK1, SEMA3C, SGCB, SH3KBP1, SLC24A3, SMAP1, SMC1B, SNX6, SPC24, SPDYE16, STAG3, STAU2, STPG2, TBX20, TCF24, TLL1, TLL2, TMEM163, TMEM70, TOGARAM2, TPM2, TSPEAR, ULK3, UPF3B, USP2, ZGRF1

Column: NIHMS1835045-supplement-Supp_table_11_15.xlsx-control_RBM20-Gene
Genes (219): A2M, ACMSD, ADAM11, ADAM23, ADRB1, AFF1, AFG2A, AHR, ANGPT2, ANKRD17, AP1S2, APOBEC2, APOD, APOE, AQP4, ARAF, ARFIP1, ARHGAP15, ASRGL1, ATP2C2, ATP5IF1, ATP5PF, B3GAT2, BCL11A, BHLHE40, BLVRB, BOLA3, BZW2, C1S, C8orf34, CA5A, CCL2, CCN1, CDH18, CDH4, CEP85L, CFAP92, CFD, CHL1, CHRDL2, CLNK, CLOCK, CNTNAP3, COCH, COL15A1, COMTD1, CORIN, COX7C, CRYL1, CSRP3, CTNNA2, CXADR, DHRS7C, DNAH3, DTD1, EIF4E, ELF2, ENOPH1, EXPH5, FAM20A, FAR2, FBN3, FER1L6, FGF14, FGFR1, FHIP1A, FIGN, FRMD4A, G0S2, GALNTL6, GAREM1, GDA, GFM1, GJA1, GLI3, GLRA1, GMEB1, GNAI3, GPC1, GPC4, GPC5, GPC6, GPNMB, GRB14, GRM8, GRXCR2, H1-0, HEY2, HRH2, IDH2, IGFBP7, IL1RAPL2, INO80D, INTS12, ISOC1, ITFG2, ITGA3, KCNAB1, KCNMA1, KCNMB3, KLF6, KLHL8, KLKB1, KRTAP10-4, LARP1B, LBH, LCORL, LGALS3BP, LIN54, LRBA, LRRC14B, MAGIX, MARCHF11, ME1, METTL5, MFHAS1, MID1IP1, MKRN3, MLXIPL, MME, MSRB3, MTUS2, NAA15, NDUFA1, NDUFB6, NFE2L3, NFXL1, NGF, NKAPL, NR3C2, NRG4, OPCML, ORC4, PARM1, PAWR, PCOLCE, PDE4B, PGAM2, PGCKA1, PHACTR3, PIEZO2, PKIA, PKP2, PKP4, PLA2G2A, PLN, PPP1R1C, PPP1R3C, PRELID2, PTDSS1, RAB2A, RABGGTA, RALYL, RAP1GDS1, RAPGEFL1, RBM4B, RFC3, RMI1, RNGTT, ROBO1, RPL13A, RPLP0, RPS15A, RSU1, RUNX1, RUNX1T1, RUVBL1, S100A10, SCAI, SCN1A, SEMA3C, SERPINE1, SH3KBP1, SHARPIN, SHROOM2, SLC30A9, SLC35F1, SMAP1, SMCO1, SMIM35, SMYD1, SNX14, SPDYE16, SPDYE2, SPDYE5, SPHKAP, SSR3, STEAP2, STXBP6, TBX20, TENT5A, THEM6, TIRAP, TLL1, TLL2, TMEM163, TMEM192, TMEM220, TMEM258, TMEM65, TMTC3, TNFAIP8, TOX, TRAM1, TRMT9B, TSPEAR, TUSC3, TXN, UGT2B4, UQCRB, USP39, VIPR2, WWOX, XIAP, XRCC4, ZCCHC10, ZCWPW1, ZGRF1, ZNF292
